Paper: PMC9651583
Source: Rummagene, which extracts columns of genes from supplementary tables. Genes are given as human symbols even where the study used another organism, and not in the table's order.

Column: pone.0276458.s004.xlsx-mydata-Unnamed_1; pone.0276458.s005.xlsx-mydata-Unnamed_1
Caption: Text-mining results for cancer treatment.(XLSX)  Click here for additional data file
Genes (376): IKBKG IGF1 DIABLO SCD PLK1 BMP2 DDIT3 CD80 BRCA2 EGFR HMGB1 IKBKB EP300 CNP CXCL8 CAT CCNE1 G6PC1 ADIPOQ TRAF2 TRPV1 ABCC3 BCL2 MKI67 YAP1 ROCK1 MAPT TP73 SLC22A6 AKR1B1 MPO MAP3K7 CSF2 TLR2 RPS6KB1 RETN CXCL1 RUNX2 STAT3 NPM1 CHEK2 TERT FAS DUSP1 WNT4 SOD2 SAA1 FASLG SLCO1B1 PTK2 PTGS2 TRADD SERPINE1 ABCA8 NFATC3 CREB1 CYCS ABCA1 TYMP CRTC1 SPHK1 HIPK2 EDN1 GSK3B HAVCR1 VCAM1 ORM1 HMOX1 LYZ NCF2 CALCA CCND1 FLI1 JAK1 MAPRE1 S100A8 SRSF1 GADD45A IL1A NR3C1 MAPK8 NQO1 SLC2A4 BTRC PDE5A SMAD2 CFTR BCL2L11 CCND2 NOS2 ASPG TYR FABP3 IL5 TIAM1 MMP9 DCT FADD NMUR2 PID1 TNFSF11 PROS1 STK11 MYD88 AVP LMNB1 IL17A PPARA LEP PRKCA PRKAA1 SIRT2 AMH GNAI1 AURKB PTEN ATF4 SMAD3 PARP1 HDAC1 MAPK14 IL10 HTR2C SESN2 STAT1 ALK PTPN11 PROM1 TRPA1 ABCC2 PRKCZ CTSD BPI CCL2 CYP3A4 SOCS3 NFKBIA CDK2 GPAM IL2 RAC1 PDGFRB CASP3 CALR SLC5A1 GAPDH TNFRSF10B TRPV4 LDLR CEBPB JUN XIAP RORA NOS1 TUBA1B TRAF6 BAK1 FOXO3 RASSF1 SYK ULK1 GATA3 FASN GJA1 RPTOR ZNF304 BACE1 TRAF1 TRAF3 WNT5A FABP5 INS NANOG CHAT CSF3 GFAP CPT1B CCN2 PPARG CHEK1 AKT1 ADAM17 MAPK9 PPP1R15A AIFM1 BIRC7 ERBB2 HIF1A BCL6 HSPB1 KIT SMAD7 FOXO1 PCNA NGF ABCC4 PIK3CG NFKB1 ALB EPO BBC3 TNF SIRT1 TUBB1 ABCC10 TJP2 CRH CTNNB1 SOD3 KITLG GJC3 ABCB6 MMP2 GCK CYP1A2 ANXA5 JAK2 ADAMTS13 ID1 PRRT2 CEACAM3 CD44 SRC PRMT1 MAPK3 POU5F1 IRF1 BIRC3 NR1H3 COMP BECN1 IL1B CCL11 NOTCH1 CDKN1A ITGBL1 BGLAP BID TP53 RHOA EIF5A2 PMAIP1 CDC25C FLT1 RELA ACHE IFI44 FBXW7 ACP1 CCNB1 ABCB1 TLR4 BCO1 PROC STK33 OPRK1 CHUK ID2 CRYAB TNFRSF1A MYC CD40LG FOS SPP1 HMGCR MTOR TGFA BCL2L10 BRCA1 GRIN2B CXCR2 RPS6 RUNX3 ACTG2 GPER1 NR1I2 NRAS CCL26 CYP2B6 SHH TGFB1 CASP9 SHC1 NGFR BMP4 CASP7 LATS1 ABCG1 MCL1 APOB BIRC5 MAPK7 MAP3K5 IL4 RB1 NFE2L2 ODC1 AURKA ABL1 TPI1 TYRP1 UNG KDR BAX XPO1 PRPH LPL MITF IL6 ICAM1 LIMK2 CDK1 NOS3 IKZF1 CDH1 HSPA5 PTPA EIF4E CHST10 CAV1 NOTCH2 BCL2L1 BDNF ABCG8 ABCF1 ELOVL4 BUB1B PRKCD IGF1R SOCS1 SREBF1 HRAS NEFH TXN PRKCE TNFRSF25 REL SP7 RIPK1 ATF2 HSD3B1 NCF1 PLIN1 MTTP TYMS ARNT PPARGC1A XBP1 MAPK1 ESR1 SP1 VEGFA CASP8 GSR HTR2B AIF1 CFL1 TNNT2 IFNG SELE SERPINC1 RRM2B SLC2A2 NONO SMO AKT2 CXCL12 PLCG1 MBP CXCL2 RPS6KA1 SOAT2 HSF1 MDM2 BIRC2 CNR2

Column: pone.0276458.s004.xlsx-mydata-Unnamed_2; pone.0276458.s005.xlsx-mydata-Unnamed_2
Caption: Text-mining results for cancer treatment.(XLSX)  Click here for additional data file
Genes (407): TRADD MTTP CASP7 PRKAA2 SMO CASP9 TBXAS1 HIPK2 ADIPOQ TRPV1 ADAM17 PID1 AFAP1 RUNX2 ABCA1 GAPDH CD44 TNFSF11 IL17A RHOA CDK1 TIAM1 TGFB1 TYR RPS6KA1 PIK3CG LMNB1 ABCG1 WNT4 ABCC10 MTOR PPP1R15A ELOVL4 ADAMTS13 DIABLO NANOG ATP6V0D1 FABP3 ID2 G6PC1 SESN2 STAT3 JAK1 ADCY1 ATF4 BCR PTGS2 BCL2A1 SIRT2 PROS1 XPO1 NR1I2 SMAD3 MAPK14 CALR TRAF1 HIF1A NGF PLK1 KIT IL10 GRIN2B CAV1 IFI44 EP300 ACP1 PLIN1 CNP CXCL1 LYZ CCNE1 NRAS MKI67 PRMT1 PARP1 CALCA MYD88 RORA PSMB5 TNFRSF25 GJC3 S100A8 BCL2L1 CHAT COMP TJP2 CRH HAVCR1 ID1 MCL1 TERT ALB NGFR CDC25C PRKACA CTNNB1 LIMK2 STK33 TRAF6 BCL6 NOS2 TLR2 AIF1 EPO MITF HSD3B1 NDUFV1 LPL BDNF BAK1 ESR1 CXCL2 FOXO1 GATA3 KITLG BRCA2 CFTR TRPV4 CSF3 IKBKB IL1A NFKB1 FADD PDGFRB BPI BRCA1 AIFM1 TYRP1 MAP3K7 MAPK9 IKBKG PAK1 PCNA HMGCR EIF5A2 ASPG IL6 FASN ATF2 FOXO3 CDH1 IFNG XBP1 RETN ULK1 NFE2L2 SIRT1 MMP23B BMP4 TNF MYL3 IL1B NOTCH1 CCL11 MAPRE1 CHEK2 EIF4E CSF2 SAA1 SMAD2 GPER1 STAT1 LDHB CREB1 MAPK7 ICAM1 TP53 PTK2 CRYAB SERPINE1 CD40LG CRTC1 TRPA1 ABCA8 SMAD7 LATS1 PTPN11 AKR1B1 CXCR2 CHST10 HSF1 CPT1B FAS TRAF2 IGF1R STK11 RPS6 RPTOR TGFA WNT5A TUBA1B SELE UNG CYP2B6 TXN CAT COX4I1 SHH ABCC4 AURKB APOB MYC NOX1 TNNT2 SREBF1 PPARA ABCG8 CEBPB H3C1 CCN2 MAPK8 CCNB1 PRKCE GPAM MBP MAPK3 TLR4 SCD BIRC3 SOD1 CCND2 ORM1 HSP90AB1 SLC22A6 TYMS CYCS SOCS1 GADD45A SYK YAP1 SOCS3 TNFRSF10B BAX CALM1 FABP5 PPARG PROM1 PLA2G4A DCT AURKA ABCF1 IL2 CEACAM3 CHEK1 GJA1 GNAI1 RBP1 PPP2R2A EDN1 GCK SOD2 ARNT BACE1 MAP3K20 AKT2 CTSD RRM2B GSR PRKAA1 NPM1 BTRC PRKCD RB1 PPARGC1A SOD3 SP1 REL PLCG1 BCL2L11 CXCL12 MMP9 FASLG CNR2 FBXW7 MAPT RELA JAK2 CD80 NOS1 ACTG2 CYP3A4 SP7 TNFRSF1A GFAP ODC1 JUN ABCC2 ATP2A3 RASSF1 ITGBL1 IRF1 NR1H3 SOAT2 AVP NFKBIA HTR2C BCL2L10 NONO ABCC3 MAPK1 AKT1 PRKCZ MMP1 HSPB1 NOTCH2 SHC1 SLC2A4 HMOX1 IL4 VCAM1 RUNX3 CYP1A2 BUB1B MAP3K5 DDIT3 BIRC2 PMAIP1 HMGB1 FOS PDE5A SRC PTEN NFATC3 KDR ACHE MDM2 BIRC7 POU5F1 CXCL8 TUBB1 FLT1 CASP8 PROC DUSP1 ZNF304 NEFH TGM3 PLPP1 NMUR2 NOS3 BMP2 TP73 CCL26 SLC5A1 CFL1 AMH IL5 CDKN1A HSPA5 SLC2A2 UQCC1 NQO1 NCF2 CDK2 GSK3B CDC20 INS EGFR TPI1 PRPH MMP2 MPO SLCO1B1 CHUK NR3C1 SPP1 TYMP OPRK1 BCO1 PIK3CA HRAS BGLAP SRSF1 NCF1 CCND1 ALK WNT9B XIAP CCL2 ABCB6 IGF1 IKZF1 RBX1 BIRC5 BECN1 HDAC1 CAPN2 RIPK1 HTR2B LEP ANXA5 SPHK1 ABCB1 FLI1 TRAF3 ABL1 RPS6KB1 ROCK1 SERPINC1 RAC1 BBC3 PRKCA ERBB2 LDLR VEGFA BID CASP3
